Gene lists read by software from the paper's tables and supplementary files (Rummagene). Names were converted to human gene symbols, whatever the organism studied; row order is not kept.

Genes (28): EIF2AK2, HLA-DRA, IRAK1, IRAK2, IRAK3, IRAK4, LY96, MYD88, NOD1, NOD2, RIPK1, RIPK2, RIPK3, RNF216, SIGIRR, SOCS1, SOCS2, SOCS3, SOCS4, SOCS5, SOCS6, SOCS7, TBK1, TICAM1, TIRAP, TOLLIP, TRAF6, TREM1
Column: pone.0091097.s001.doc-1-
Caption: as the toll-like receptor (TLR) signaling cascade or the nucleotide-binding oligomerization domain (NOD) signaling (**Figure S1 in File S1**)  Includes Figure S1 and Tables S1–S7. Figure S1, T helper cell differentiation and B cell activation by the innate immunity. Schematic overview, how microbes activate the innate immune systems leading to T helper cell differentiation and proliferation and how immunoglobulin class switching recombination is induced via a T helper cell-dependent and independent pathway. APC, antigen-presenting cell; red, gene expression of these marker molecules was measured in this study. Table S1, list of genes their expression was assessed. Table S2, association of farm life with gene expression of TLR co-receptors, molecules of the TLR signaling cascade, and of PRR. Table S3, association of PRR, TLR co-receptors, and molecules of the TLR signaling cascade with asthma, rhinoconjunctivitis, CSR to IgE, and total or allergen-specific IgE. Table S4, association of gene expression of markers of T helper cell subtypes with asthma, rhinoconjunctivitis, CSR to IgE, and total or allergen-specific IgE. Table S5, association of gene expression of cytokines with asthma, rhinoconjunctivitis, CSR to IgE, and total or allergen-specific IgE. Table S6, association of farm life with gene expression of APRIL, BAFF, CD40L, and AICDA. Table S7, association of gene expression of APRIL, BAFF, CD40L, and AICDA with asthma, rhinoconjunctivitis, CSR to IgE, and total or allergen-specific IgE.(DOC)  Click here for additional data file

Genes (38): CD14, EIF2AK2, HLA-DRA, IRAK1, IRAK2, IRAK3, IRAK4, LY96, MYD88, NOD1, NOD2, RIPK1, RIPK2, RIPK3, RNF216, SIGIRR, SOCS1, SOCS2, SOCS3, SOCS4, SOCS5, SOCS6, SOCS7, TBK1, TICAM1, TIRAP, TLR1, TLR10, TLR2, TLR3, TLR4, TLR5, TLR6, TLR7, TLR9, TOLLIP, TRAF6, TREM1
Column: pone.0091097.s001.doc-3-Unnamed_0; pone.0091097.s001.doc-3-Unnamed_7; pone.0091097.s001.doc-4-Unnamed_0

Genes (6): CCR3, CCR4, CCR5, FOXP3, GATA3, TBX21
Column: pone.0091097.s001.doc-5-Unnamed_0; pone.0091097.s001.doc-6-Unnamed_0; pone.0091097.s001.doc-7-Unnamed_0; pone.0091097.s001.doc-8-Unnamed_0; pone.0091097.s001.doc-9-Unnamed_0

Genes (7): CCR3, CCR4, CCR5, FOXP3, GATA3, NELFCD, TBX21
Column: pone.0091097.pdf-9-Unnamed_0

Paper: PMC3946278
